Paper: PMC4957230
Gene lists read by software from the paper's tables and supplementary files (Rummagene). Names were converted to human gene symbols, whatever the organism studied; row order is not kept.

Column: srep30311.nxml--Gene_Name
Caption: motif ligand 2 (CXCL2), and chemokine (C-C motif) ligand 5 (CCL5) (Fig. 3A,D and **Table 1**)  Top 50 up-regulated genes in TLR4-primed hMSCsCXCL8CXCL1CXCL3IFIT2TNFAIP2IFIT3CXCL2CCL5TRAF1OASLIFIT1IL1ASOD2CCL20IRF1MMP1GCH1MMP3VCAM1SELEISG15ZC3H12ACXCL10TSLPCSF1CCL2SERPINB2MX1OAS1EREGHELZ2C1QTNF1IL6MAP3K8CXCL6IRAK2OAS2DDX58SLC7A2NFKBIAMMP12AMPD3PIK3R3RNF19BTNFAIP6BCL2A1GBP4IL32TIFAMX2
Genes (50): AMPD3 BCL2A1 C1QTNF1 CCL2 CCL20 CCL5 CSF1 CXCL1 CXCL10 CXCL2 CXCL3 CXCL6 CXCL8 EREG GBP4 GCH1 HELZ2 IFIT1 IFIT2 IFIT3 IL1A IL32 IL6 IRAK2 IRF1 ISG15 MAP3K8 MMP1 MMP12 MMP3 MX1 MX2 NFKBIA OAS1 OAS2 OASL PIK3R3 RIGI RNF19B SELE SERPINB2 SLC7A2 SOD2 TIFA TNFAIP2 TNFAIP6 TRAF1 TSLP VCAM1 ZC3H12A
